Paper: PMC12063280
Gene lists read by software from the paper's tables and supplementary files (Rummagene). Names were converted to human gene symbols, whatever the organism studied; row order is not kept.

Column: 13059_2025_3600_MOESM2_ESM.xlsx-Table_S5-hsapiens_gene_id
Genes (377): ABTB3, ACAP3, ACTN1, ADAMTS20, ADGRB3, ADGRV1, ADISSP, ADPGK, AGRN, ALPL, ALX4, ANKS1B, ANTXRL, APP, ARID1B, ARID3B, ARL4C, ARL6IP1, ARRDC1, ARRDC5, ARVCF, ATP1B1, AUTS2, BAHCC1, BMP4, BMPER, BZW1, CACNA1D, CALU, CAMKMT, CBLN3, CCDC47, CCDC8, CD164L2, CD207, CD209, CD247, CD276, CD34, CD81, CDC123, CDC16, CDC50A, CDH13, CDH2, CDH6, CELF5, CERCAM, CHAC1, CHPF2, CLASRP, CLDN4, CLDN5, CLDN7, CLEC4A, CLEC4C, CLEC4D, CLEC4G, CLEC4M, CLEC6A, CLSTN2, CNTFR, COL1A2, COL4A1, COX4I1, CRB2, CRBN, CRELD2, CTNND2, CTPS1, CXCR4, DAB2IP, DACH2, DAG1, DBX1, DDX18, DISC1, DPY19L1, DPY19L2, DSC1, DSC2, DSC3, EBF3, ECT2, EFNA5, EFNB3, EHBP1, EIF1, EIF3B, EIF3I, EIF4E, ELOVL1, EMC10, EN2, EPCAM, EPHA3, EPHB3, EXT1, FAM47A, FAM47B, FAM47C, FBLN2, FBRSL1, FCER2, FGFR2, FKBP10, FLNA, FLT4, FOXH1, FOXN3, FREM2, FZD10, FZD4, GALR1, GAS2L3, GATA2, GDF10, GFRA1, GINM1, GLG1, GLI3, GNL2, GPC5, GPR108, GPR158, GRID1, GRN, H1-6, H2AZ2, HEXB, HMCN1, HMGB1, HNF1B, HOXC5, HSPA2, ID2, IGSF11, IMP4, ISCU, ITGB1, ITM2A, ITM2B, KAZN, KCNQ5, KHDRBS1, KLHL4, KREMEN1, LAMB1, LCN1, LCN10, LCN12, LCN15, LCN2, LCN6, LCN8, LCN9, LCNL1, LEMD1, LGR5, LGR6, LINGO3, LINGO4, LIPG, LMAN1, LMAN2, LMO1, LMX1B, LPAR1, LRFN5, LRRC17, LRRC24, LUZP2, MAGI1, MAN1C1, MAP4K3, MAPK12, MEF2A, MEI1, MEIS1, MEIS2, MEIS3, MET, MMP14, MN1, MOAP1, NAAA, NAV1, NCK2, NDST4, NELL1, NFIX, NID2, NOMO1, NOMO3, NOTUM, NOVA1, NPY2R, NR6A1, NRP1, NRXN3, NTF3, OBP2A, OBP2B, P3H1, P4HA1, PAEP, PAK1, PAPPA, PAX3, PAX5, PAX8, PCDH19, PCDH7, PCNP, PDE3A, PDIA6, PDLIM4, PFKP, PKP4, PLEKHG4B, PLPP2, PLXNA1, PLXNA2, PNMA1, PNMA2, PNMA3, PNMA5, PNMA6A, PNMA6E, PNMA6F, PNMA8A, PNMA8B, PNMA8C, PNPLA7, POLR1D, POLR3F, PON1, PON2, PON3, POPDC1, POU2F2, PPP1R15A, PRKCE, PRKCSH, PRPF40A, PRPS2, PRTG, PTBP2, PTH1R, PTN, PTPRD, PTPRN2, QSOX1, RACK1, RAMP1, RAN, REC8, RFX4, RND2, RNF126, RNF43, ROBO1, ROR2, RPL10, RPL10L, RPL13, RPL18A, RPL21, RPL23, RPL24, RPL26, RPL26L1, RPL31, RPL35, RPL35A, RPL36, RPL37, RPL38, RPL5, RPL6, RPL7, RPL8, RPL9, RPN1, RPS13, RPS15, RPS15A, RPS17, RPS19, RPS24, RPS25, RPS28, RRM2, SCD, SDC2, SEC61A1, SEC63, SEMA3B, SEMA3G, SEMA4B, SEMA6C, SEPTIN12, SERPINH1, SF3B1, SFRP1, SHROOM2, SIAE, SLC24A3, SLC25A5, SLC2A13, SLC35F3, SLC38A11, SLC39A6, SLC44A2, SLC44A3, SLC4A11, SLC7A1, SMAD4, SMO, SNRPB, SORBS2, SOX10, SOX5, SOX6, SPSB4, SPTBN2, SRD5A3, STXBP5, TACSTD2, TAFA5, TENM3, TESK1, TET2, TET3, TGOLN2, TIA1, TICRR, TLE7, TM9SF4, TMCO1, TMED10, TMED4, TMEM132C, TMEM132E, TMEM59, TMEM87B, TMPO, TMX1, TPSAB1, TPSB2, TPSD1, TPSG1, TPT1, TRAF4, TRIM9, TRUB1, TSHZ1, TSPAN9, TVP23B, TVP23C, UACA, UNC5C, USP9X, USP9Y, UTRN, VAMP3, VAV3, VIT, WNT4, WWOX, YBX1, ZBTB16, ZCCHC12, ZCCHC18, ZDHHC16, ZEB2, ZSWIM5
